Paper: PMC8661029
Gene lists read by software from the paper's tables and supplementary files (Rummagene). Names were converted to human gene symbols, whatever the organism studied; row order is not kept.

Column: fonc-11-779042.nxml--Unnamed_0
Caption: MCM5 (minichromosome maintenance complex component 5) and RAD51 (RAD51 recombinase) ( Figure 3 , **Table 1**)  The top ranked and overlapping hub genes according to 11 topological algorithms in the protein-protein interaction (PPI) networks of cervical intraepithelial neoplasia (CIN) and cervical cancer (CC) differentially expressed genesIDCDK1MCM5BRCA1PCNAMCM4RAD51
Genes (7): BRCA1 CDK1 ID1 MCM4 MCM5 PCNA RAD51
